Paper: PMC9012764
Source: Rummagene, which extracts columns of genes from supplementary tables. Genes are given as human symbols even where the study used another organism, and not in the table's order.

Column: 41598_2022_Article_10333.nxml--Expert; 41598_2022_10333_MOESM1_ESM.docx-1-Designer_cluster
Caption: The final weights of each expert w are shown in Table **9**  Determined expert weight by the proposed methodC1C2C3C4C5C6C7C8C9C10
Genes (6): ACKR2, CENPX, DIO2, DIO3, MAB21L3, UBA7

Column: 41598_2022_Article_10333.nxml--Expert_2; 41598_2022_10333_MOESM1_ESM.docx-1-Customer_cluster
Caption: The final weights of each expert w are shown in Table **9**  Determined expert weight by the proposed methodC1C2C3C4C5C6C7C8C9C10
Genes (8): C12orf57, C2, C3, C4A, C5, C6, C7, C9
